Paper: PMC11880538
Source: Rummagene, which extracts columns of genes from supplementary tables. Genes are given as human symbols even where the study used another organism, and not in the table's order.

Column: 41598_2024_83875_MOESM1_ESM.docx-6-Unnamed_0
Genes (37): ACVR1B, ARHGEF11, BAG6, BPTF, CAMKK1, CHEK2, CHRNA5, CHRNA6, CHRNB3, CLPTM1L, CRP, DCBLD1, DRD2, EGFR, EPHX1, ERCC2, GSTP1, HYKK, IL18, IL1B, IL1RAP, ITGA11, MMP12, MMP2, MMP9, MTHFR, NQO1, RBMS3, REV1, RTEL1, TERT, TGFBR2, TP63, TYMS, VTI1A, XPA, XRCC6
